Paper: PMC9324482
Source: Rummagene, which extracts columns of genes from supplementary tables. Genes are given as human symbols even where the study used another organism, and not in the table's order.

Column: cancers-14-03404.nxml--Gene_Name
Caption: from the literature data we selected, 18 circRNAs were frequently found upregulated in OC (**Table 1**)  The circRNAs frequently found upregulated in OCWHSC1MUC16Foxo3-MGAT5Cdr1asHIPK3CEACAM5CSPP1EPSTI1PIP5K1AGFRA1PLEKHM3EXOC6BITCHFOXM1
Genes (13): MGAT5 EXOC6B PIP5K1A CEACAM5 NSD2 PLEKHM3 FOXM1 EPSTI1 HIPK3 GFRA1 MUC16 ITCH CSPP1
